Paper: PMC8281306
Gene lists read by software from the paper's tables and supplementary files (Rummagene). Names were converted to human gene symbols, whatever the organism studied; row order is not kept.

Column: fonc-11-671431.nxml--DUB_enzyme
Caption: in response to high-LET α-particles ( Table 1 ) and relatively high-LET protons ( **Table 2**)  Candidate DUBs whose siRNA-mediated depletion enhance radiosensitivity of cells in response to high-LET protonsCYLDUSP7USP31USP9XUSP6USP36USP39STAMBPL1USP43YOD1
Genes (9): USP31, CYLD, USP39, USP7, STAMBPL1, USP36, USP43, USP6, YOD1
